Paper: PMC9481914
Source: Rummagene, which extracts columns of genes from supplementary tables. Genes are given as human symbols even where the study used another organism, and not in the table's order.

Column: mmc2.xlsx-cLTP_iDopa_DE-Gene
Caption: differentially expressed genes (DEGs) (p < 0.05, Benjamini-Hochberg [BH] adjusted) (Figures 6A and 6B; **Table S2**)  Table S2. List of DEGs comparing cLTP and CTRL (DMSO)-treated iDopa cultures, related to Figure 6
Genes (536): ABCG1, ABHD17C, ABHD6, ABLIM2, ABTB2, ACVR2A, ADAMTS9, ADARB1, ADARB2, ADCY8, ADGRD1, ADGRF4, ADRA1B, AGO2, AGPAT4, AGPAT5, ALG13, AMD1, AMPD3, ANGPT2, ANKH, ANKRD37, ANKRD44, AP1S3, ARFGEF3, ARG2, ARHGEF2, ARL4C, ARMCX1, ARRDC3, ARRDC4, ASCL1, ASIC2, ATF7IP, ATP1B3, AVPI1, B4GALT6, BACH2, BAIAP2, BBC3, BCL6, BCOR, BDNF, BEGAIN, BMF, BORCS6, BRINP1, BRINP2, BTBD3, BTBD9, C11orf96, C1QL2, C22orf42, C3orf70, C4orf33, C9orf72, CABLES1, CACNB2, CALCB, CAMK1G, CAMKK2, CAST, CBARP, CBFB, CCDC184, CCNG2, CCNH, CDC14B, CDH24, CEMIP, CEMIP2, CEP43, CHCHD7, CHGB, CHRM2, CHRNA6, CHST15, CHSY1, CIART, CITED1, CLDND1, CNIH3, CNR1, CPLX1, CREB3L2, CREBRF, CREM, CRY1, CRY2, CSRNP1, CSRNP3, CTDSP2, CXXC4, DAAM1, DBP, DDIT4, DDX27, DDX3Y, DGKK, DHCR24, DHCR7, DIP2C, DIPK1A, DISP1, DKK1, DLK1, DOCK11, DUSP1, DUSP14, DUSP16, DUSP3, DUSP4, DUSP5, DUSP6, EFNA3, EFNA5, EGLN3, EGR1, EIF1, ELFN1, ELMO1, ELOVL6, ELOVL7, EMD, EPHA4, ERRFI1, ESYT2, ETS1, ETS2, ETV5, EXTL3, F2R, F2RL1, F2RL2, FAM117B, FAM124A, FAM131A, FAM163A, FAM167A, FAM222A, FAM43A, FAT1, FAT4, FAXC, FBXO32, FCHO1, FEM1A, FFAR4, FGFR1, FLRT2, FNDC3A, FOS, FOSB, FOSL2, FOXA1, FOXJ1, FOXO1, FOXO3, FRMD4B, FST, GAB2, GABARAPL1, GABRQ, GALNT18, GAREM1, GAS2L3, GCNT3, GEM, GGA2, GLA, GNB4, GNB5, GPAT3, GPR137C, GPR3, GPR37, GPR52, GPR83, GPR85, GRB10, GREB1L, GREM2, GRIN2A, GRK5, GRM2, GSTCD, HBP1, HDAC4, HDAC5, HECA, HES2, HES4, HEXIM1, HIC1, HMCES, HMGCR, HMGCS1, HOMER1, HS3ST2, HS6ST1, ID4, IDH1, IER3, IER5L, IGDCC3, IGF1R, IGSF21, IL10RA, IL6R, INKA2, INPP1, INSIG1, INSYN2B, IQSEC3, IRS2, ISCA1, ITPR1, JAG1, JOSD1, JUN, JUNB, JUND, KANSL1L, KAT2B, KCNA5, KCNF1, KCNG1, KCNH1, KCNJ2, KCNK1, KCNK9, KCTD1, KCTD20, KDM4B, KDM6B, KDM7A, KDR, KHDRBS3, KIAA0513, KIF17, KLF10, KLF11, KLF4, KLF6, KLF7, KLF9, KLHL24, KLHL29, KLHL32, LDLR, LDLRAD4, LIMD1, LIPA, LMCD1, LMNA, LMO3, LRATD1, LRRC4, LRRN3, LYPD1, LZTS1, MAD1L1, MAFA, MAFB, MAFF, MAGEL2, MAML2, MAML3, MANEA, MAP2K6, MAP3K21, MAP3K8, MAPKAPK2, MBP, MC4R, MCHR1, MCM6, MED12L, MEF2C, MEF2D, MEX3B, MGAT5B, MIDN, MMP1, MMP17, MRTFA, MSANTD1, MSMO1, MTFR1, MTSS2, MVK, MXD1, MYB, MYC, MYH9, NAB1, NAB2, NAV2, NCOA2, NDEL1, NDRG1, NECTIN1, NEDD4L, NEURL1B, NFIL3, NGEF, NGLY1, NHSL2, NKD2, NNAT, NPTX1, NR2F2, NR4A1, NR4A3, NRIP3, NRN1, NRP2, NRSN1, NTRK2, NUAK1, NUDT12, P3H3, PAK3, PAM, PARD6A, PARM1, PAX1, PCDH1, PCSK1, PCSK2, PDCD4, PDE10A, PDE1A, PDE3A, PDE4A, PDE4D, PDE7B, PDE8A, PDP2, PDZRN3, PER1, PFKFB3, PGAP1, PGRMC2, PHLDA1, PIAS1, PIK3IP1, PIK3R1, PIK3R3, PIM1, PITPNC1, PLK2, PLK3, PMEPA1, PNPLA3, PNPLA5, PNRC1, POLR1F, POU4F1, PPARGC1A, PPFIBP2, PPP1R15A, PPP1R3B, PRIMA1, PRKAR1A, PRMT9, PROX1, PRPF4, PTP4A1, PTPRE, PTPRN, PTPRU, PXDN, PXMP4, RAB33A, RALGAPA1, RARA, RASAL1, RASD1, RASGEF1B, RASGRF1, RASGRP3, RBMS1, RCOR3, RELB, RELT, REM2, RFX4, RGS3, RHOB, RHOQ, RHOU, RMI1, RNF122, RPH3A, RPS6KA1, RSF1, RTL1, RUBCN, SALL2, SATB1, SCD, SCG2, SCLT1, SDC2, SDK2, SEC24D, SELENOK, SERPINB8, SERTM1, SESN1, SFMBT2, SFRP1, SFXN3, SGIP1, SGMS2, SH2D3C, SH2D5, SH3KBP1, SH3PXD2A, SH3RF1, SHB, SHISA9, SHISAL1, SIK2, SIK3, SLC12A2, SLC16A3, SLC18A1, SLC22A23, SLC25A19, SLC2A3, SLC35F3, SLC35G2, SLC3A2, SLC43A2, SLC45A4, SLC6A17, SLC6A2, SLC6A6, SLC7A1, SLC7A5, SLITRK3, SMCO4, SMIM31, SMTN, SNAP25, SPAG4, SPATA2L, SPHK2, SPSB1, SPTSSA, SQLE, ST3GAL1, ST8SIA4, STAC, STARD4, STAT3, STC1, SUCO, SULF1, SV2C, SYT13, SYT4, SYTL2, TAFA5, TANC2, TBC1D4, TBC1D8, TCEAL5, TCIM, TENT5A, TFRC, TGIF1, THAP4, THBS2, THNSL1, TIMP3, TLE3, TMEM120B, TMEM135, TMEM150C, TMEM151A, TMEM196, TMEM200A, TMEM229A, TMEM97, TNFRSF21, TNFRSF9, TNS1, TP53INP1, TP53INP2, TPM4, TPST1, TRIB1, TRIM13, TRIM66, TSPAN18, TSPAN9, TTC39C, TUNAR, TXNIP, TYRO3, UBASH3B, UBE2QL1, UNC5C, UTS2, VASH2, VAV2, VGF, WEE1, WHRN, WNT4, WNT9B, WSCD1, YES1, YPEL1, YPEL2, YPEL4, ZBTB10, ZBTB16, ZBTB21, ZC3H12C, ZC3H4, ZDBF2, ZFP14, ZFP36L1, ZHX2, ZNF331, ZNF493, ZNF519, ZNF536, ZNF703, ZNF804A, ZNF91, ZYX

Column: mmc4.xlsx-iDopa_vs_1_hr_timepoint-Gene
Caption: See also Tables S2, S3, and **S4**  Table S4. Comparisons of activity-regulated gene expressionOverlapping and unique upregulated genes from a comparison of cLTP induced iDopa/iAstro co-cultures at 5 hours after FSK/ROL washout with the following two data sets: 1) mouse cortical neurons induced by continuous exposure to potassium chloride (KCl), assayed at 1 and 6-hour time points after induction 12, and 2) hiPSC-derived cortical neurons induced by continuous exposure to the voltage-gated potassium channel antagonist 4-aminopyridine (4AP) and the GABAAR antagonist bicuculline (BIC) at 1 and 4-hour timepoints 13. Related to Figure 6E
Genes (447): ABCG1, ABHD17C, ABHD6, ABLIM2, ABTB2, ADAMTS9, ADARB1, ADARB2, ADCY8, ADGRD1, ADGRF4, ADRA1B, AGO2, AGPAT4, AGPAT5, ALG13, AMD1, AMPD3, ANGPT2, ANKH, ANKRD37, ANKRD44, AP1S3, ARC, ARFGEF3, ARG2, ARL4C, ARMCX1, ASCL1, ASIC2, ATF3, ATP1B3, AVPI1, B4GALT6, BACH2, BAIAP2, BCL6, BDNF, BEGAIN, BHLHE40, BRINP1, BRINP2, BTBD3, BTBD8, BTBD9, BTG1, BTG2, C11orf96, C1QL2, C22orf42, C4orf33, C9orf72, CABLES1, CACNB2, CALCB, CAMK1G, CAMKK2, CAST, CBARP, CBFB, CCDC184, CCN1, CCNH, CCNL1, CCNO, CDC14B, CDH24, CEMIP, CEMIP2, CEP43, CHCHD7, CHGB, CHRNA6, CHST15, CHSY1, CITED1, CLDND1, CLK1, CNIH3, CPLX1, CREB3L2, CREM, CRY1, CRY2, CSNK1A1, CSRNP1, DDX27, DDX3Y, DGKK, DIP2C, DISP1, DKK1, DLK1, DNAJB1, DUSP1, DUSP14, DUSP3, DUSP4, DUSP5, EGLN3, EGR1, EGR2, EGR3, EGR4, EIF1, ELFN1, ELMO1, ELOVL7, EMD, ERF, ERRFI1, ESYT2, ETS1, ETS2, ETV5, EXTL3, F2R, F2RL1, F2RL2, FAM124A, FAM131A, FAM163A, FAM167A, FAM222A, FAM43A, FAT1, FBXO32, FBXO33, FEM1A, FFAR4, FGFR1, FLRT2, FNDC3A, FOS, FOSB, FOSL2, FOXO1, FRMD4B, FST, GAB2, GABARAPL1, GABRQ, GADD45B, GALNT18, GAREM1, GAS2L3, GCNT3, GEM, GGA2, GLA, GNB4, GNB5, GPAT3, GPR3, GPR83, GRB10, GRIN2A, GRK5, H3-3B, HDAC4, HDAC5, HECA, HES2, HES4, HEXIM1, HIC1, HMCES, HMGCS1, HOMER1, HS3ST2, HS6ST1, ID1, ID4, IER2, IER3, IER5L, IFRD1, IGF1R, IGSF21, IL10RA, IL6R, INPP1, INSYN2B, IQSEC3, IRF2BP2, IRS2, ISCA1, ITPR1, JAG1, JOSD1, JUN, JUNB, JUND, KCNA5, KCNF1, KCNG1, KCNH1, KCNJ2, KCNK1, KCNK9, KCTD20, KDM4B, KDM7A, KHDRBS3, KIAA0513, KIF17, KLF4, KLF6, KLF9, KLHL29, LDLRAD4, LIMD1, LMCD1, LMNA, LRATD1, LRRC4, LRRN3, LYPD1, LZTS1, MAD1L1, MAFA, MAFB, MAFF, MAGEL2, MAML2, MAML3, MAP3K21, MAP3K8, MAPKAPK2, MARCHF4, MBP, MC4R, MCHR1, MCL1, MEF2C, MEF2D, MGAT5B, MIDN, MMP1, MMP17, MRTFA, MSANTD1, MTSS2, MYC, MYH9, NAB1, NAB2, NAV2, NDEL1, NDRG1, NECTIN1, NEDD4L, NFIL3, NGEF, NGLY1, NHSL2, NKD2, NNAT, NPAS4, NPTX1, NR4A1, NR4A2, NR4A3, NRIP3, NRN1, NRP2, NRSN1, NTRK2, NUAK1, OVCA2, PAK3, PAM, PARD6A, PARM1, PAX1, PCSK1, PCSK2, PDE10A, PDE1A, PDE3A, PDE4A, PDE4D, PDE7B, PDE8A, PER1, PFKFB3, PGAP1, PGRMC2, PHLDA1, PITPNC1, PLAT, PLK2, PLK3, PMEPA1, PNPLA5, PNRC1, POLR1F, POU4F1, PPARGC1A, PPP1R15A, PPP1R15B, PPP1R3B, PRKAR1A, PRMT9, PROX1, PRPF4, PTGER4, PTP4A1, PTPRE, PTPRN, PTPRU, PXDN, RALGAPA1, RARA, RASAL1, RASD1, RASGEF1B, RASGRF1, RASGRP3, RASSF1, RELB, RELT, REM2, RFX4, RGS2, RHOQ, RHOU, RNF122, RPH3A, RPS6KA1, RSRP1, RTL1, RUBCN, SCG2, SCLT1, SDC2, SDK2, SEC24D, SELENOK, SERPINB8, SERTM1, SFMBT2, SFRP1, SFXN3, SGIP1, SGMS2, SH2D5, SH3KBP1, SH3PXD2A, SH3RF1, SHB, SHISA9, SHISAL1, SIK1, SIK2, SIK3, SLC12A2, SLC16A3, SLC18A1, SLC22A23, SLC25A19, SLC25A3, SLC2A3, SLC35F3, SLC35G2, SLC3A2, SLC45A4, SLC6A17, SLC6A2, SLC6A6, SLC7A1, SLC7A5, SMARCA5, SMCO4, SMIM31, SMTN, SNAP25, SOCS3, SPAG4, SPATA2L, SPSB1, SPTSSA, SRSF7, ST3GAL1, STAC, STAT3, STC1, SUCO, SV2C, SYT13, SYT4, SYTL2, TAF7, TAFA5, TANC2, TBC1D8, TCEAL5, TCIM, TENT5A, TFRC, TGIF1, THAP4, THBS2, TIMP3, TIPARP, TLE3, TMEM120B, TMEM151A, TMEM196, TMEM200A, TMEM229A, TNFRSF21, TNFRSF9, TNS1, TOB1, TP53INP2, TPM4, TPST1, TRIB1, TRIM66, TSPAN18, TSPAN9, TTC39C, TUNAR, TYRO3, UBASH3B, UBE2QL1, UTS2, VAV2, VGF, WEE1, WHRN, WNT4, WNT9B, WSCD1, YPEL4, ZBTB16, ZBTB21, ZC3H12C, ZDBF2, ZFP36L1, ZHX2, ZNF184, ZNF331, ZNF536, ZNF703, ZYX

Column: mmc4.xlsx-iDopa_vs_4_and_6_hr_timepoints-Gene
Genes (1080): ABCG1, ABHD17C, ABHD6, ABLIM2, ABTB2, ACADVL, ACAN, ACOT2, ACSL4, ACSS1, ADAMTS1, ADAMTS3, ADAMTS9, ADARB1, ADARB2, ADCY8, ADCYAP1, ADGRD1, ADGRF4, ADM, ADRA1B, AFF1, AGO2, AGO3, AGPAT4, AGPAT5, AHCTF1, AHCYL1, AKAP8L, AKIRIN1, ALCAM, ALG13, ALKBH5, ALOXE3, AMD1, AMPD3, ANGPT2, ANKH, ANKRD13C, ANKRD37, ANKRD44, ANP32E, AP1S3, AP2B1, APPBP2, APPL1, ARFGEF3, ARG2, ARHGAP32, ARID5B, ARIH1, ARL4A, ARL4C, ARL5B, ARMCX1, ARMCX3, ARMCX4, ARMCX5, ARPP21, ASCC3, ASCL1, ASF1A, ASIC2, ASXL1, ATAD2B, ATF2, ATG101, ATG16L1, ATL2, ATP10D, ATP11B, ATP13A3, ATP1A1, ATP1B1, ATP1B3, ATP2A2, ATP2B1, ATP7A, ATP8B2, ATXN7, AVPI1, AZIN1, B3GALNT2, B4GALT3, B4GALT6, BACH2, BAIAP2, BAZ1A, BAZ2B, BBX, BCL6, BCOR, BDNF, BEGAIN, BICD1, BLTP1, BRAF, BRINP1, BRINP2, BTAF1, BTBD3, BTBD8, BTBD9, BTG3, C1QL2, C1QL3, C22orf42, C4orf33, C9orf72, CABLES1, CACNB2, CACUL1, CALCB, CALCRL, CAMK1G, CAMK2D, CAMKK2, CAMKMT, CAMTA1, CAPRIN2, CARNMT1, CARTPT, CAST, CBARP, CBFB, CBLL1, CBX4, CCDC127, CCDC184, CCDC9, CCND3, CCNH, CCNL2, CCNT2, CD46, CD68, CDC14B, CDC42BPA, CDC50A, CDH24, CDK12, CDK2AP1, CDKN1A, CDKN1B, CDT1, CEBPG, CEBPZ, CEMIP, CEMIP2, CENPQ, CEP43, CEP83, CGGBP1, CHAC1, CHCHD7, CHD2, CHD7, CHGB, CHML, CHRNA6, CHST15, CHSY1, CHTOP, CHUK, CIC, CITED1, CITED2, CLBA1, CLCN3, CLCN5, CLDND1, CLIC4, CLIP1, CLK3, CLK4, CLN8, CLVS1, CNIH3, CNOT4, CNOT6, CNOT6L, COL7A1, COQ10B, CORT, CPLX1, CPOX, CPSF6, CRABP2, CRACDL, CREB1, CREB3L2, CREBZF, CREG1, CREM, CRH, CRY1, CRY2, CSGALNACT2, CSNK1D, CSNK1G3, CSNK2A1, CSRNP1, CSRNP2, CSRNP3, CUL3, CUL4B, CYP51A1, CYSTM1, CZIB, DAB1, DBF4, DCLK1, DDHD1, DDIT4, DDX18, DDX21, DDX27, DDX3Y, DDX46, DGKK, DIO2, DIO3, DIP2C, DIPK2A, DISP1, DKK1, DLC1, DLK1, DMXL1, DNAJB4, DNAJB6, DNAJC1, DNAJC5, DNMBP, DOT1L, DSEL, DUSP10, DUSP14, DUSP16, DUSP3, DUSP4, DUSP5, DUSP8, DYRK1A, E2F5, ECD, ECEL1, EDNRB, EED, EEPD1, EGLN3, EHD4, EIF1, EIF4A3, EIF4EBP2, ELFN1, ELK4, ELL2, ELMO1, ELOVL5, ELOVL7, EMD, EMP1, ENAH, ENTPD7, ENTREP1, EPHA3, EPM2AIP1, EPRS1, EPS15, ERC1, ERF, ERO1A, ERRFI1, ESRRA, ESYT2, ETF1, ETS1, ETS2, ETV3, ETV5, EXOC6, EXT1, EXTL3, EZR, F2R, F2RL1, F2RL2, F8A1, FAM107B, FAM124A, FAM131A, FAM163A, FAM167A, FAM222A, FAM43A, FAR1, FAT1, FBXO22, FBXO28, FBXO32, FBXO34, FBXO42, FBXW2, FEM1A, FEM1B, FEZF2, FFAR4, FGFR1, FLCN, FLNB, FLRT2, FNBP4, FNDC3A, FNDC3B, FNDC9, FOSL2, FOXO1, FRMD4B, FRMD6, FST, FUBP1, FZD3, GAB2, GABARAPL1, GABPB1, GABRA4, GABRQ, GAD2, GADD45A, GALNT18, GAREM1, GAS2L3, GASK1B, GCH1, GCNT1, GCNT3, GGA2, GLA, GLCCI1, GMEB2, GNB1, GNB4, GNB5, GNL1, GNL2, GOLGA8A, GORASP1, GPAT3, GPM6B, GPR137B, GPR137C, GPR19, GPR22, GPR26, GPR3, GPR50, GPR83, GPX8, GRAMD1B, GRB10, GRIK2, GRIN2A, GRK5, GUCY1A1, GXYLT1, H2BC17, H3C4, H4C8, HABP4, HACD2, HCFC2, HCN1, HDAC4, HDAC5, HDAC9, HECA, HELB, HERPUD1, HES2, HES4, HES5, HEXIM1, HIVEP2, HK2, HLA-A, HLF, HMCES, HMGN5, HMOX1, HNRNPU, HOMER1, HS3ST1, HS3ST2, HS6ST1, HSD17B12, HSPA14, HSPA1B, HSPA2, HSPA4, HSPA4L, HSPA8, HSPB3, HSPB8, HTR2A, HUNK, HYCC2, ID4, IDH2, IDI1, IER3, IER5L, IFNGR1, IFRD1, IGF1R, IGFBP4, IGSF21, IL10RA, IL6R, ILRUN, IMPACT, ING2, ING3, INHBA, INPP1, INPP5J, INSYN2A, INSYN2B, INTS12, IQGAP2, IQSEC3, IRF2BP2, IRS2, ISCA1, ISOC1, ITPR1, ITPRID2, ITPRIP, IWS1, JAG1, JAK2, JARID2, JCAD, JDP2, JMJD1C, JOSD1, KATNBL1, KBTBD3, KCNA1, KCNA4, KCNA5, KCNF1, KCNG1, KCNH1, KCNJ2, KCNK1, KCNK10, KCNK9, KCNN2, KCTD20, KDM3A, KDM4B, KDM7A, KHDC4, KHDRBS3, KIAA0513, KIF17, KIF18A, KIF1B, KIF1C, KIF26A, KLF5, KLF9, KLHL29, KLHL4, KLHL5, KPNA2, L3MBTL1, LAMP2, LBH, LDLRAD4, LENG1, LENG8, LFNG, LGI2, LIMD1, LIN54, LIN7A, LINS1, LIPG, LMCD1, LMNA, LONRF1, LPAR1, LRATD1, LRCH4, LRIG2, LRRC4, LRRC49, LRRFIP1, LRRN3, LSM12, LUC7L2, LUC7L3, LURAP1L, LUZP1, LYPD1, LYSMD3, LZTS1, MAD1L1, MAFA, MAFB, MAFF, MAFK, MAGEL2, MAGI1, MAK16, MAML1, MAML2, MAML3, MAN1B1, MAN2A2, MAP3K2, MAP3K21, MAP3K5, MAP3K8, MAPK6, MAPK8, MAPK9, MAPKAPK2, MARCHF11, MARCHF4, MBNL2, MBP, MC4R, MCHR1, MED13, MED23, MEF2C, MEF2D, MEST, MFAP3L, MGAT5B, MKLN1, MKNK2, MLF1, MLLT3, MMP1, MMP17, MORC4, MPP7, MPZL3, MREG, MRPL50, MRTFA, MSANTD1, MSH6, MSI2, MTDH, MTHFD2, MTSS2, MXI1, MYC, MYH9, MYLK, MYO10, MYO1B, NAA25, NAB1, NAB2, NAMPT, NAV2, NCAM2, NCAPG2, NDEL1, NDRG1, NECTIN1, NECTIN2, NECTIN3, NEDD4L, NEDD9, NEU1, NFATC2, NFIL3, NFKBIZ, NFYA, NFYB, NGEF, NGLY1, NHSL2, NKD2, NMT1, NMT2, NNAT, NOAZFP, NOLC1, NOP2, NOP53, NPHP4, NPPC, NPTX1, NPTX2, NR4A2, NR4A3, NR6A1, NRBP2, NRF1, NRIP3, NRN1, NRP1, NRP2, NRSN1, NSD2, NTRK2, NUAK1, NUDT4, NUP50, NUP54, NUP98, OCIAD2, OMG, OPN3, OSBPL3, OSBPL6, OSGIN2, OTUD3, P4HA1, PAFAH1B1, PAK1, PAK3, PALS1, PAM, PAPOLA, PARD6A, PARM1, PARP8, PAWR, PAX1, PAXBP1, PCDH10, PCDH17, PCDH18, PCDH7, PCDH8, PCDH9, PCF11, PCNX1, PCSK1, PCSK2, PDE10A, PDE1A, PDE3A, PDE4A, PDE4D, PDE4DIP, PDE7B, PDE8A, PDK3, PDPN, PEG10, PEG3, PELI1, PER1, PER2, PEX13, PFKFB3, PGAP1, PGRMC2, PHF1, PHF10, PHF13, PHLDA1, PIAS1, PIAS2, PIM1, PIM3, PITPNC1, PKN2, PKNOX1, PLAGL1, PLCB1, PLEKHH3, PLK2, PLK3, PLPBP, PLPPR5, PLS1, PLXDC2, PLXNA4, PMEPA1, PMVK, PNN, PNOC, PNPLA5, POFUT2, POLD3, POLR1F, POPDC3, POU4F1, PPARGC1A, PPAT, PPFIA1, PPM1B, PPM1D, PPP1R12A, PPP1R12C, PPP1R14C, PPP1R15A, PPP1R2, PPP1R3B, PPP4R3A, PPTC7, PRDM2, PRKAR1A, PRKCA, PRKG2, PRMT9, PROX1, PRPF38B, PRPF4, PRRC2C, PSME4, PSPH, PTCHD1, PTEN, PTGS2, PTPN1, PTPRE, PTPRK, PTPRN, PTPRU, PURB, PVR, PWWP2A, PXDN, QKI, R3HDM1, RAB11B, RAB3C, RAB3IP, RAB6B, RABGAP1L, RABGEF1, RALGAPA1, RANBP2, RAP1B, RARA, RASAL1, RASGEF1B, RASGRF1, RASGRP1, RASGRP3, RASSF8, RBBP6, RBM15, RBM3, RBM33, RBPJ, RCOR1, RELB, RELT, REM2, RFX4, RFXAP, RGCC, RGL1, RGS10, RGS16, RGS2, RGS4, RGS7BP, RHOQ, RHOU, RIMS2, RIPK2, RLIM, RND3, RNF122, RNF128, RNF138, RNF19A, RNF217, RNF38, RNFT1, RNPC3, RORB, RPH3A, RPRD1A, RPS6KA1, RPS6KA3, RPS6KA6, RRM1, RRP1, RSPO3, RTL1, RTL5, RTN4RL1, RUBCN, RYBP, SAMD4A, SAMD4B, SAMTOR, SAP30, SAR1A, SBDS, SC5D, SCARB2, SCG2, SCLT1, SCN1B, SCPEP1, SDC2, SDK2, SEC24D, SEC63, SELENOI, SELENOK, SERP1, SERPINB2, SERPINB8, SERTAD1, SERTM1, SESN2, SESN3, SF1, SF3A1, SFMBT2, SFRP1, SFRP2, SFXN3, SGIP1, SGMS2, SGTB, SH2D5, SH3KBP1, SH3PXD2A, SH3RF1, SHB, SHC4, SHISA9, SHISAL1, SIAH2, SIK1, SIK2, SIK3, SIPA1L1, SIRT4, SLC12A2, SLC15A2, SLC16A3, SLC18A1, SLC20A1, SLC22A23, SLC25A19, SLC25A25, SLC25A33, SLC25A36, SLC2A1, SLC30A1, SLC35F3, SLC35G2, SLC38A1, SLC39A14, SLC3A2, SLC45A4, SLC6A17, SLC6A2, SLC6A6, SLC71A1, SLC7A1, SLC7A3, SLC7A5, SLC7A6OS, SLC7A8, SLCO3A1, SLIT2, SLK, SMAD7, SMCO4, SMIM31, SMTN, SNAP25, SNAPC1, SNRK, SNX12, SNX18, SNX6, SOAT1, SOCS6, SOCS7, SOD1, SOX1, SOX2, SOX9, SPAG4, SPAST, SPATA2L, SPIN1, SPIN4, SPRED2, SPRY2, SPRY4, SPSB1, SPTSSA, SPTY2D1, SRGAP2, SRPRA, SRSF12, SSR1, SSTR2, ST13, ST3GAL1, ST7, STAC, STAC2, STARD4, STAT3, STC1, STC2, STK40, STOX2, STT3B, STX16, SUCO, SULT4A1, SUV39H2, SV2C, SYAP1, SYT13, SYT4, SYTL2, TACR3, TAF15, TAF5, TAFA5, TAMALIN, TANC2, TBC1D8, TBPL1, TCEAL5, TCHH, TCIM, TEAD1, TENT4A, TENT4B, TENT5A, TES, TET2, TFRC, TGFB2, TGIF1, THAP1, THAP4, THBS2, TIAL1, TIMP3, TJP2, TLE1, TLE3, TMEM120B, TMEM151A, TMEM196, TMEM198, TMEM200A, TMEM229A, TMEM248, TMEM267, TMEM33, TMEM38B, TMEM47, TMEM64, TMEM74, TMTC2, TNFRSF10B, TNFRSF12A, TNFRSF21, TNFRSF9, TNS1, TOR1AIP1, TOR1AIP2, TP53INP2, TPBG, TPM3, TPM4, TPST1, TRAK1, TRIB1, TRIB2, TRIM66, TRIM9, TRMT10A, TRPS1, TSC22D2, TSHZ1, TSPAN12, TSPAN18, TSPAN9, TSPYL1, TSPYL2, TSPYL4, TTBK1, TTC14, TTC19, TTC39C, TULP4, TUNAR, TYRO3, UAP1, UBALD1, UBASH3B, UBE2D3, UBE2H, UBE2J1, UBE2O, UBE2QL1, UBE3A, UBFD1, UBL3, UBN1, UBQLN1, UNC13B, UNC45A, USP15, USP2, USP3, USP36, USP48, USP7, USP9X, UTS2, VAV2, VEGFA, VGF, VGLL4, VPS37A, WAPL, WDFY1, WDR33, WDR43, WDR90, WEE1, WHRN, WLS, WNT4, WNT9B, WSB1, WSCD1, WWTR1, XBP1, XRCC2, YEATS2, YME1L1, YPEL4, YTHDF3, ZBTB10, ZBTB11, ZBTB16, ZBTB21, ZBTB35, ZC3H11A, ZC3H12C, ZCCHC9, ZDBF2, ZDHHC2, ZFC3H1, ZFP36L1, ZFP36L2, ZHX2, ZNF10, ZNF184, ZNF275, ZNF449, ZNF536, ZNF598, ZNF621, ZNF697, ZNF703, ZNF710, ZWINT, ZYX
